Paper: PMC12246741
Gene lists read by software from the paper's tables and supplementary files (Rummagene). Names were converted to human gene symbols, whatever the organism studied; row order is not kept.

Column: MIRNA-14-1-49_SD1.pdf-1-GS1-600G8_3
Genes (24): ASCL3, CALHM3, CCL20, ELF5, FOXI1, HEPACAM2, HOXC13, HOXD11, IGF2BP3, LY6D, MAGEA1, MARCHF11, MMP3, MYL1, NPY2R, PLA2G3, PLEKHG7, POU2AF2, PROX1, SACK1A, SLCO1B1, SOST, TRIM51G, ZIC2

Column: MIRNA-14-1-49_SD1.pdf-2-CYP26A1
Genes (28): ALX1, CALML5, CFHR3, CHGA, DACH2, DLX6, FEZF2, FOXD1, GABRG2, GSX1, HOXC10, HTR3E, IAPP, KIAA1549L, MAGEB6, MMP13, NKX2-1, OR5M11, PAPPA2, PCSK2, PPP1R1B, PYDC1, SFRP2, SLC5A4, SLC5A7, SPATA31C1, TRIM43, TRIM43B

Column: MIRNA-14-1-49_SD1.pdf-4-LINC01254
Genes (22): B4GALNT2, BNIP5, C10orf53, CACNG1, CLDN6, CPLX2, DKK2, ELF3, GP2, GSC, HMX1, HOXC6, ICAM5, ITGB6, KRT36, MAGEA4, MUC2, NR2E1, PITX1, POU2F3, SLC18A3, TBC1D3D

Column: MIRNA-14-1-49_SD1.pdf-6-SOX21-AS1
Genes (22): CD24, DEFB1, EDIL3, EGFL6, GNB3, GRM7, HAPLN1, KCNJ18, LBP, LIN28B, MAGEA11, MUC4, NOL4, PITX3, PLEKHS1, QRFPR, SACK1E, SFTPC, TFAP2B, TRIM49C, UGT8, VGLL2

Column: MIRNA-14-1-49_SD1.pdf-7-AP001065_4
Genes (26): ADH1C, ATP6V1G3, CDX2, CRYM, GABRA3, HOXA11, HTR2C, IGF2BP1, LY6G6C, MATN4, MYOG, NKX6-1, OMD, OR56A3, PLAC1, POPDC3, POTEF, PRAMEF1, PRAMEF19, RFX6, SMR3B, SOHLH1, SPAG6, TMPRSS4, TRPM5, WDR87

Column: MIRNA-14-1-49_SD1.pdf-8-U3
Genes (21): ANKRD33, AZGP1, C1QTNF9, CLDN4, CXCL13, FAM240B, HCAR2, HNF4A, KCNJ13, KCTD8, MGAT3, MYEOV, PAX4, RFPL3, SH2D6, SLC26A9, SLC30A8, TAS1R3, TGM2, TMPRSS11A, WDR72

Column: MIRNA-14-1-49_SD1.pdf-10-GJB7
Genes (24): AWAT1, CACNA1G, CXCL1, CYP4Z1, EPYC, ERBB3, FGF5, FOXP2, GFI1B, GPM6A, GPR158, KLHL38, LRAT, NTS, OTOGL, PRAMEF2, PRB4, PTPRQ, RASAL1, SNCB, SSX5, TAF11L11, TMEM174, TWIST1
